Paper: PMC4895779
Gene lists read by software from the paper's tables and supplementary files (Rummagene). Names were converted to human gene symbols, whatever the organism studied; row order is not kept.

Column: 12918_2015_Article_247.nxml--Gene
Caption: the 50 highest-scoring domain-disease associations predicted using the Bayesian approach, as shown in Table **3**  Novel predictions of domain-disease and gene-disease associationsNAA10SLC2A1TSHZ1TGFBIEDN1MECP2HBA1LMBR1SLC6A3WNT5AIDH2
Genes (11): NAA10 SLC6A3 HBA1 WNT5A TSHZ1 EDN1 TGFBI LMBR1 SLC2A1 MECP2 IDH2
